Gene lists read by software from the paper's tables and supplementary files (Rummagene). Names were converted to human gene symbols, whatever the organism studied; row order is not kept.

Genes (39): MT1F, COBLL1, DNAJC12, ATF3, SPARC, SLC2A1, PTHLH, BEND5, ANGPTL4, RBP4, OPN3, BEX4, PPP1R15A, CTH, GALNT3, UTS2, TRIB3, HERPUD1, CCPG1, PLAT, ATP6V1C1, P4HA2, IL1B, RHOC, S100P, RHOA, HSPBAP1, ASNS, TPP1, ARG2, VLDLR, NCF2, STX3, CEBPB, SLC12A2, MT1X, GEM, SQSTM1, PFKP
Column: 3263.nxml--Unnamed_1
Caption: the regulations observed in the first experiment. The most significant differences are listed in **Table 1**  Selected genes regulated in PC-3 cells following RhoA or RhoC silencingRHOCRHOANAG-1/GDF15p21Cip1/CDKN1AGADD153/DDIT3p57Kip2/CDKN1CATF3CTHHERPUD1GADD34TRIB3ASNSCEBPBp8SQSTM1ATP6V1C1GALNT3ARG2S100PGEMTPP1BEXL1HSPBAP1CCPG1STX3NCF2MT1FMT1XDNAJC12SPARCPTHLHIL1BANGPTL4C1orf165PLATCOBLL1VLDLROPN3RBP4UTS2SLC12A2PFKPTRBC1SLC2A1P4HA2

Paper: PMC3164471
